Paper: PMC9577958
Gene lists read by software from the paper's tables and supplementary files (Rummagene). Names were converted to human gene symbols, whatever the organism studied; row order is not kept.

Column: ACEL-21-e13702-s001.docx-0-Gene; ACEL-21-e13702-s001.docx-1-; ACEL-21-e13702-s001.docx-2-Gene
Caption: CX3CR1, SYT11, and TGFBR3 in HIV‐infected group versus HIV‐uninfected group remained statistically significant (Table **S1**)  Table S1‐S6  Click here for additional data file
Genes (9): TGFBR3, GZMB, FGFBP2, SYT11, CX3CR1, NKG7, OSBPL5, PRSS23, GZMH

Column: ACEL-21-e13702-s001.docx-3-Antibody
Caption: CX3CR1, SYT11, and TGFBR3 in HIV‐infected group versus HIV‐uninfected group remained statistically significant (Table **S1**)  Table S1‐S6  Click here for additional data file
Genes (21): KLRB1, TIGIT, CX3CR1, CCR7, CD14, CD38, CD160, SELL, TBX21, B3GAT1, CD27, PTPRC, EOMES, CD19, CD4, ENTPD1, NCAM1, CXCR3, CD28, CD8A, CXCR5
